Paper: PMC8630579
Source: Rummagene, which extracts columns of genes from supplementary tables. Genes are given as human symbols even where the study used another organism, and not in the table's order.

Column: fbioe-09-738081.nxml--Name
Caption: normalized to beta-actin (ACTB). The primer sequences and sources are listed in Supplementary Information, **Table 1**  Primers listACTBALBHNF4aCYP3A4E-CadherinZO1HGFRetGDNFGFRA1MMP2VEGFAAFPKRT7MMP9
Genes (11): ACTB, MMP9, ALB, VEGFA, GFRA1, GDNF, MMP2, KRT7, CYP3A4, HGF, AFP
